Source: Rummagene, which extracts columns of genes from supplementary tables. Genes are given as human symbols even where the study used another organism, and not in the table's order.

Genes (9): CD63 ITGA3 ITGB1 FAS ATP1B3 SLC3A2 TFRC ADAM17 IGF1R
Column: SC-008-C6SC01814A.nxml--Gene_symbol
Caption: the cell surface. Among all of the glycoproteins quantified here, 62 are CD proteins (**Table 1**)  Half-lives of exemplary CD proteinsCD71CD29CD221CD98CD63CD95CD49cCD97CD298CD156b

Genes (6): TFRC ATP1B3 FAS CD63 ITGB1 IGF1R
Column: SC-008-C6SC01814A.nxml--CD_name
Caption: the cell surface. Among all of the glycoproteins quantified here, 62 are CD proteins (**Table 1**)  Half-lives of exemplary CD proteinsCD71CD29CD221CD98CD63CD95CD49cCD97CD298CD156b

Paper: PMC5458730
